Paper: PMC6395452
Source: Rummagene, which extracts columns of genes from supplementary tables. Genes are given as human symbols even where the study used another organism, and not in the table's order.

Column: Table_1.XLS-Sheet0-Unnamed_5
Caption: 23a/b, 93b, 193 and 373 as individual target of CCND1 (Cyclin D1) (Figure 2C; **Supplementary Material**)  Click here for additional data file
Genes (161): ADAM9, AICDA, ANKRD13B, ANKRD52, APP, ARHGEF3, ARID4B, ATAT1, BAMBI, BAZ1A, BCL2, BCL2L11, BMPR2, BNIP2, C9orf78, CCN2, CCND1, CCND2, CCNE2, CD24, CD44, CD46, CD69, CD83, CDK19, CDKN1A, CDKN1B, CDKN1C, CDX2, CENPF, CFL2, CMTM4, CNOT6, CREB1, CRIM1, CXCL12, CXCL8, CYB5R4, DKK1, E2F1, E2F2, E2F3, E2F6, ENPP6, ERBB4, ESR1, ETS1, FAM13B, FBXO32, FBXW7, FITM2, FYCO1, GATA6, GATD3, GBP3, GLTP, GPSM2, GRIA2, HBP1, HERPUD1, HES1, HIPK3, HOXA11, HSPA14, IKZF1, IL6R, INSIG2, ITCH, ITGA5, JAK1, KDM1B, KIF23, KLF13, KLHL12, KRAS, LATS2, LEFTY1, LEFTY2, LMNB1, LUC7L2, MAP2K4, MAP3K12, MARCHF4, MBNL2, MCL1, MDH2, MED28, MEF2D, MET, MICA, MKRN1, MYBL1, MYLIP, NCOA3, NIN, NIPSNAP2, NLK, NOTCH1, NOTCH4, NR4A2, NUP58, PACRGL, PAK5, PBK, PCGF5, PDIK1L, PHC2, PKD2, PLAG1, PLAU, POU4F2, PPARG, PRC1, PRKACB, PTEN, PTK2, RB1, RBL2, RECK, RELA, RNF149, RPIA, RUNX1, S1PR1, SEPTIN3, SLC25A23, SLC35F6, SLC60A2, SMAD3, SMAD4, SMAD5, STAT3, STK4, STX11, TBC1D2, TCL1A, TEX30, TFAP4, TGFBR2, THBS1, TIMP3, TMEM14A, TMEM263, TMEM9B, TNFAIP1, TP63, TRA, TRIM63, TRPS1, TTC8, TUSC2, UBXN1, USP12, VEGFA, VIM, VPS26A, VSNL1, ZBTB7A, ZEB2, ZHX1, ZNF226

Column: Table_1.XLS-Sheet1-CCND1
Caption: 23a/b, 93b, 193 and 373 as individual target of CCND1 (Cyclin D1) (Figure 2C; **Supplementary Material**)  Click here for additional data file
Genes (12): BCL2, BCL2L11, CCND1, CCND2, CCNE2, CDKN1A, CDKN1B, CDKN1C, CXCL8, IL6R, PTEN, RELA
